Paper: PMC8273976
Gene lists read by software from the paper's tables and supplementary files (Rummagene). Names were converted to human gene symbols, whatever the organism studied; row order is not kept.

Column: 12934_2021_1623_MOESM1_ESM.docx-3-Gene_name
Caption: Adaptive evolution was used to breed thermotolerant strains. Yeasts with 5–**1**  Additional file 1: Table S1 Number of generations for each temperature gradient. Table S2 Overall quality of the generated sequencing data for each group. Table S3 The information of genes in Fig. 4. Table S4 List of genes and primers for RT-qPCR used in this study. Fig. S1. Spot assay to show the impact of lipase gene in the thermotolerance of G14. Fig. S2. The Annexin V-FITC/PI staining was analyzed by flow cytometry for cell apoptosis and necrosis. Fig. S3. The test of cell wall integrity by Congo Red resistance test. Fig. S4. The correlation of samples by principal-component analysis (PCA) and analysis of similarities (ANOSIM). Fig. S5. Expression level of peroxisomal protein encoding genes in five comparison groups. Fig. S6. Spot assay to show the stress tolerance of G14 was recovered after losing CAT gene knockdown episomal plasmid. Fig. S7. Spot assay to test the impact caused by gene knockdown of CAT on cell growth of the parent at different temperature and with/without H2O2
Genes (5): CAT, DDO, MPV17, TRAF3IP2, XDH
